Source: Rummagene, which extracts columns of genes from supplementary tables. Genes are given as human symbols even where the study used another organism, and not in the table's order.

Genes (2336): AAMDC, AANAT, ABAT, ABCA1, ABCA4, ABCC4, ABCD1, ABCD2, ABCE1, ABHD12, ABI2, ABL1, ACAA2, ACACA, ACACB, ACADL, ACAN, ACER1, ACOT7, ACSL3, ACSM2A, ACTA2, ACTB, ACTN4, ACTR1A, ACTR1B, ACTR3, ACTR3B, ACVR1, ACVRL1, ADAD1, ADAM17, ADAM2, ADAM8, ADAMTS1, ADAMTS12, ADAMTS16, ADAMTS7, ADARB1, ADAT2, ADCY3, ADCY5, ADCY7, ADCY8, ADCY9, ADCYAP1, ADGRB1, ADGRG1, ADH4, ADIPOQ, ADORA1, ADORA2A, ADORA2B, ADRA1A, ADRA2B, ADRB1, ADRB2, ADRM1, AFF2, AFG3L2, AGER, AGO1, AGO4, AGPAT2, AGR2, AGRN, AGT, AGTPBP1, AGTR2, AICDA, AIM2, AIP, AKAP10, AKAP13, AKAP6, AKAP8, AKAP9, AKIRIN1, AKR1A1, AKR1C2, AKR1C4, AKR7A3, AKT1, AKT2, ALDH1A1, ALDH1A2, ALDH3A2, ALDH4A1, ALDH9A1, ALDOA, ALDOB, ALG8, ALKBH1, ALKBH4, ALOX12, ALX3, ALX4, AMBN, AMELX, ANAPC15, ANG, ANGPT2, ANK3, ANKLE1, ANO4, ANO6, ANO7, ANP32B, ANTXR1, ANXA2, ANXA4, ANXA7, AOC2, AP1G1, AP2A1, APAF1, APBB1, APC, APC2, APCDD1, APLF, APOA1, APOA2, APOA4, APOA5, APOBEC2, APOC2, APOC3, APOE, APOH, APOL3, APOM, APP, APPL1, APPL2, ARC, ARF1, ARF6, ARFGEF1, ARFIP2, ARG1, ARG2, ARHGAP44, ARHGEF19, ARHGEF2, ARHGEF25, ARHGEF26, ARHGEF7, ARID1A, ARID5B, ARIH2, ARK2C, ARL13B, ARL2BP, ARL6IP1, ARPC2, ARPC4, ARRB1, ARSA, ARVCF, ARX, ASS1, ASZ1, ATAD2B, ATF2, ATG2A, ATIC, ATM, ATOH7, ATP12A, ATP13A2, ATP1A2, ATP1B1, ATP1B2, ATP2A2, ATP2B3, ATP2B4, ATP5F1E, ATP5PF, ATP5PO, ATP6AP1, ATP6AP2, ATP6V0A1, ATP6V1B2, ATP6V1C1, ATP6V1C2, ATP6V1E1, ATP6V1E2, ATP7A, ATP8A1, ATP8B3, ATRX, AURKA, AVP, AVPR1A, AVPR2, AWAT2, AXIN1, B3GAT1, B3GNT6, B3GNT7, B4GALNT1, B4GALT1, B4GALT7, BABAM1, BACE2, BAD, BAG2, BAIAP2, BAK1, BAMBI, BAX, BBS2, BBS4, BCAP31, BCAS3, BCL2, BCL6, BCOR, BDH2, BDKRB2, BECN2, BEND3, BGLAP, BHLHA15, BHMT, BICD1, BID, BIN1, BIRC2, BLK, BLM, BLOC1S1, BLOC1S3, BMAL1, BMP10, BMP2, BMP4, BMP5, BMP6, BMPER, BMPR2, BRAF, BRCA1, BRMS1, BRSK1, BTBD18, BTBD3, BTK, BTN2A2, BUD23, BYSL, C1GALT1C1, C1QBP, C1QTNF12, C1QTNF2, C1QTNF4, C21orf91, C3, C3AR1, C5, C5AR1, C6orf89, CA6, CABIN1, CACNA1H, CACNA2D1, CACNG2, CACNG3, CACNG4, CACYBP, CADM1, CADM4, CALB1, CALM1, CALM2, CALM3, CALR, CAMK1D, CAMK2G, CAPN10, CARD10, CARD16, CARM1, CARMIL2, CARTPT, CASC3, CASR, CASTOR2, CAT, CATSPER1, CAV3, CBLC, CBX8, CBY1, CCDC136, CCDC22, CCDC42, CCDC66, CCDC88A, CCK, CCL19, CCL2, CCL26, CCL28, CCL5, CCL8, CCN2, CCND1, CCNI, CCNK, CCNT1, CCR1, CCR10, CCR2, CCR4, CCR5, CCR7, CCR8, CCSAP, CCT6B, CCT7, CD160, CD177, CD1D, CD200, CD247, CD300A, CD300LF, CD36, CD3E, CD40LG, CD55, CD74, CD80, CD83, CD96, CDC14A, CDC20, CDC34, CDC42EP3, CDH13, CDH18, CDH19, CDK10, CDK13, CDK2, CDK2AP2, CDK3, CDK5, CDK5R1, CDK5RAP3, CDK6, CDK9, CDKN1A, CDKN1B, CDKN2A, CDKN2B, CDKN2D, CDKN3, CDSN, CEACAM1, CEACAM4, CEACAM5, CEBPA, CEBPB, CEBPG, CEBPZ, CELSR3, CEMIP, CENPX, CEP120, CEP164, CEP57, CERS6, CES1, CETN1, CETP, CFL2, CFLAR, CFTR, CGAS, CHAC1, CHCHD4, CHD1L, CHEK1, CHEK2, CHERP, CHGA, CHIT1, CHM, CHMP4A, CHMP4B, CHMP5, CHORDC1, CHP1, CHP2, CHRM5, CHRNA3, CHRNA4, CHRNA5, CHRNA7, CHRNB2, CHST11, CHST7, CHST9, CHSY1, CHUK, CIB1, CIDEA, CITED1, CKS1B, CLASP1, CLCA4, CLCN1, CLCN2, CLCN3, CLDN4, CLEC12B, CLEC16A, CLEC4D, CLEC4G, CLEC4M, CLIC2, CLIP1, CLIP3, CLN3, CLOCK, CLPTM1, CLTA, CLYBL, CMA1, CMBL, CMKLR1, CNGA1, CNIH2, CNKSR1, CNOT1, CNOT7, CNR1, CNTF, CNTN1, CNTN2, CNTN4, CNTN5, COA6, COBL, COL13A1, COL1A1, COL21A1, COL25A1, COL5A1, COL6A3, COLEC10, COMMD1, COMT, COQ3, COQ8B, CORIN, CORO1A, COX4I1, COX6B1, COX7A2, COX7A2L, COX7B, CPE, CPEB2, CPLX1, CPNE9, CPS1, CPT1A, CPXM2, CRABP2, CRAT, CRBN, CREB1, CREB3L1, CREBBP, CREBRF, CRH, CRHBP, CRHR1, CRIP1, CRISP1, CRISP3, CRK, CRTAM, CRY1, CSF1, CSF1R, CSF3, CSF3R, CSHL1, CSK, CSMD3, CSN2, CSNK1A1L, CSNK1E, CSNK2A1, CSNK2B, CSPG4, CSRP3, CST3, CSTF2, CTDSPL, CTF1, CTH, CTLA4, CTNNA2, CTNNA3, CTNNB1, CTNND1, CTNS, CTPS2, CTSB, CTSK, CTSV, CUEDC2, CUL3, CUL4B, CUX2, CX3CL1, CXCL10, CXCL14, CXCL2, CXCR2, CXCR6, CYBA, CYC1, CYLD, CYP19A1, CYP26B1, CYP27B1, CYP2A7, CYP2B6, CYP2C18, CYP2C9, CYP2D6, CYP2R1, CYP3A4, CYP46A1, CYP4A11, CYP51A1, CYP7A1, CYSLTR1, DAAM2, DAB1, DAB2, DAB2IP, DACT1, DACT2, DACT3, DAG1, DAP, DAPK1, DAPK3, DAXX, DBH, DBN1, DBNL, DBX1, DCANP1, DCC, DCDC2, DCLK1, DCN, DCP2, DCTN1, DCTN2, DCUN1D2, DDAH1, DDB1, DDIT3, DDIT4, DDRGK1, DDT, DDX11, DDX39A, DDX39B, DDX5, DEFA5, DEFB1, DEFB4A, DERL3, DERPC, DFFA, DGKG, DGKK, DGKQ, DHRS4, DHTKD1, DHX30, DHX36, DHX9, DIS3L, DKK1, DLD, DLG1, DLG3, DLL1, DLL4, DLX1, DLX2, DLX5, DMD, DMGDH, DMPK, DMTN, DNAAF3, DNAH1, DNAI1, DNAJA2, DNAJB2, DNAJC15, DNAJC19, DNAL4, DNASE1, DNM1, DNM2, DNMT1, DNMT3B, DOCK11, DOCK5, DOCK8, DOK7, DPEP1, DPM2, DPP4, DPYSL3, DR1, DRC4, DRD1, DRD2, DRD4, DRD5, DSC2, DSCAM, DSTN, DTX3L, DUOX1, DUSP1, DUSP10, DUSP15, DUSP19, DUSP21, DUSP8, DVL1, DVL2, DYNC1H1, DYNC1LI1, DYRK1A, E2F2, E2F4, EARS2, ECHS1, ECT2, EDC4, EDN1, EDN2, EDNRB, EED, EEF1A1, EFNA2, EFNA5, EFNB2, EFNB3, EGF, EGFR, EGLN2, EGR3, EHD1, EIF1B, EIF2AK4, EIF2S1, EIF3D, EIF3M, EIF4A3, EIF4E, EIF4EBP1, EIF4EBP2, EIF4G1, EIF5A, ELANE, ELL, ELOVL5, ELOVL6, ELOVL7, EMB, EME2, EMX2, EN1, ENO1, ENOX2, ENPEP, ENPP4, EP300, EPB41, EPB41L5, EPGN, EPHA2, EPHB1, EPHB2, EPN2, EPO, EPS15, EPS8, ERBB2, ERBB3, ERBB4, ERCC4, ERCC6, EREG, ERLEC1, ERN1, ERN2, ERP29, ESPL1, ESR1, ESRRB, ESRRG, ETFA, ETFB, ETHE1, ETS1, EXOC6, EXOSC1, EXOSC3, EXOSC4, EXOSC6, EYA1, EYA2, EYA3, EZR, F11R, F2, F2R, F2RL1, F5, FA2H, FAAH, FABP3, FAM3A, FARP1, FASLG, FBF1, FBLN5, FBXO11, FBXO4, FBXO45, FBXO5, FBXO7, FBXW5, FBXW7, FBXW8, FCER1G, FCER2, FCGR2B, FCHO2, FDFT1, FDX1, FDXR, FEN1, FERD3L, FERMT1, FERMT2, FFAR2, FFAR3, FFAR4, FGF10, FGF12, FGF13, FGF14, FGF2, FGF21, FGF4, FGF5, FGF8, FGF9, FGFR1, FGFR2, FGFR4, FGR, FHOD1, FKBP1A, FKBP1B, FLCN, FLNA, FLOT1, FMR1, FOLR1, FOLR2, FOS, FOSL2, FOXA1, FOXC1, FOXE3, FOXF1, FOXJ1, FOXJ2, FOXL2, FOXM1, FOXN1, FOXN4, FOXO1, FOXO3, FOXP1, FOXP2, FOXP3, FOXS1, FPR2, FRMPD2, FRS2, FRZB, FSHB, FSHR, FSTL1, FSTL3, FTL, FTO, FTSJ3, FUCA1, FURIN, FUT7, FUZ, FXN, FXYD3, FYN, FZD1, FZD9, G6PD, GABARAPL2, GABBR2, GABRB1, GAD1, GADD45A, GADL1, GAL3ST1, GALNT2, GALNT6, GALR1, GALR3, GAPDHS, GAS2L1, GAS6, GATA1, GATA2, GATA4, GATA5, GATA6, GBA1, GCLM, GDF2, GDF3, GDF6, GDNF, GFI1, GFPT1, GFRAL, GGA2, GHR, GHRHR, GHRL, GHSR, GIGYF2, GIPR, GJA1, GJA5, GK, GLCE, GLI1, GLI3, GLMN, GLRA1, GLS, GLUL, GMPR2, GNAI2, GNAI3, GNAS, GNB5, GNG2, GNMT, GNPTAB, GOT2, GPAT4, GPC3, GPC6, GPD1, GPD1L, GPER1, GPHN, GPLD1, GPNMB, GPR174, GPR176, GPR18, GPR37L1, GPR55, GPR87, GPRC5A, GPS2, GPX1, GREM1, GRID2, GRIK2, GRIK3, GRIN1, GRIN2C, GRK4, GSC, GSDME, GSG1L, GSK3A, GSK3B, GSN, GSPT2, GSTA5, GSTM4, GSTO1, GSTP1, GSX1, GTF2A2, GTF2H4, GTF2H5, GTF2IRD2B, GTPBP1, GUCA1A, GUK1, GYG1, GYS2, GZMB, H1-7, H3-3B, H3C10, H3C2, H4C3, HACD2, HAND1, HAP1, HAVCR2, HBB, HBEGF, HBG2, HCK, HCLS1, HCRT, HDAC1, HDAC2, HDAC7, HDC, HDGFL3, HECW1, HELB, HES1, HES5, HEXA, HEXIM1, HEY1, HEY2, HGS, HGSNAT, HIF1A, HIP1R, HIPK2, HIPK4, HJURP, HJV, HLA-A, HLA-DPB1, HLA-DRB3, HLA-E, HLA-F, HLA-G, HLX, HMGA1, HMGA2, HMGB1, HMGB2, HMGCL, HMOX1, HMOX2, HMX3, HNF1B, HNMT, HNRNPA0, HNRNPA1, HNRNPK, HNRNPR, HNRNPU, HOGA1, HOXA1, HOXA7, HOXB13, HOXC11, HPCA, HPS4, HPS6, HPSE, HPX, HRG, HRH1, HRH4, HSBP1, HSD11B2, HSD17B12, HSD17B6, HSD3B2, HSP90AA1, HSP90AB1, HSPA14, HSPA1A, HSPA1B, HSPA8, HSPB1, HSPD1, HTATSF1, HTR1A, HTR1B, HTR1F, HTR2A, HTRA2, HTT, HUWE1, HYAL1, HYAL2, HYAL3, IAPP, IBTK, ICAM1, IDH1, IDO2, IFIT5, IFITM1, IFITM2, IFITM3, IFNA14, IFNG, IFNL4, IFT122, IFT172, IFT20, IFT52, IFT54, IGF1, IGF2, IGF2BP3, IGSF11, IGSF22, IHH, IKZF1, IL10, IL12B, IL12RB1, IL13, IL13RA2, IL17F, IL18, IL1B, IL1R2, IL1RAPL1, IL20RA, IL23A, IL2RA, IL31RA, IL33, IL34, IL37, IL4, IL4I1, IL4R, IL5, IL6, IL6R, IL6ST, IL7, ILK, IMMT, IMPACT, INF2, INHBA, INPP1, INPP4A, INPP5B, INPP5F, INPP5J, INPP5K, INS, INTS9, IP6K2, IPO5, IPO7, IQCF1, IQGAP1, IQGAP2, IRAK1, IREB2, IRF1, IRF3, IRF7, IRS1, IRS2, IRX2, ISCU, ISL1, ISL2, ITGA3, ITGA5, ITGAV, ITGB1, ITGB2, ITGB3, ITM2A, ITPA, ITPR1, IVNS1ABP, JAG2, JAK2, JAK3, JAML, JMJD6, JSRP1, JUN, JUP, KANK1, KANK2, KANSL1L, KAT2A, KAT6B, KAZN, KCNA2, KCNB1, KCNC2, KCNE1, KCNE4, KCNE5, KCNG3, KCNJ11, KCNJ3, KCNJ5, KCNK2, KCNMB3, KCNQ1, KCNS2, KCTD18, KDELR1, KDF1, KDM1A, KDM4D, KDM5B, KICS2, KIF14, KIF17, KIF19, KIF26B, KIF4A, KIF4B, KIF5A, KITLG, KLF1, KLF11, KLF15, KLF4, KLF9, KLHL21, KLHL40, KLHL41, KLK4, KLKB1, KMT2A, KNG1, KPNB1, KRAS, KRT74, LACRT, LAMA5, LAMB1, LAMB2, LAMP1, LAMP3, LAMTOR4, LARGE1, LARS1, LBH, LBP, LCAT, LCE1E, LDHAL6B, LDLRAP1, LEF1, LEMD2, LEP, LFNG, LGALS1, LGALS3, LGALS8, LGALS9, LGI4, LGMN, LHX6, LIAS, LIG4, LILRA2, LILRB1, LILRB2, LILRB3, LIPA, LIPC, LMAN1, LMAN2, LMOD2, LOC102723475, LOXL2, LPAR1, LPGAT1, LPIN1, LPL, LPO, LRFN4, LRG1, LRP1, LRP4, LRPAP1, LRRC4, LRRC4B, LRRC61, LRRC8C, LRRC8D, LRRK2, LRRTM3, LSM10, LTBP3, LTF, LYN, M1AP, MACF1, MACROH2A1, MAD1L1, MAD2L2, MADCAM1, MAEA, MAG, MAGED2, MAGI3, MALT1, MAN2A1, MAP1B, MAP2K1, MAP2K4, MAP3K10, MAP3K11, MAP3K2, MAP3K4, MAP3K5, MAP4, MAP4K1, MAPK1, MAPK15, MAPK3, MAPK8, MAPK8IP2, MAPK9, MAPT, MASTL, MB, MBD2, MBIP, MBL2, MBOAT1, MBP, MBTPS2, MC3R, MC4R, MCM2, MCM9, MCOLN3, MCPH1, MCRS1, MDGA1, MDH1B, MDM2, MDM4, MECP2, MEF2C, MEGF8, MEIOC, MEN1, MERTK, MESP1, METTL16, METTL2B, MGAT3, MGRN1, MIA3, MICU1, MID2, MIEF2, MIEN1, MIF, MILR1, MIS12, MITD1, MKKS, MKNK2, MKS1, MLH1, MLH3, MLKL, MLYCD, MMADHC, MMP13, MMP8, MMP9, MOS, MOSPD2, MPC2, MPP1, MPP7, MPV17, MRE11, MRM3, MRPL15, MRPL46, MRPL53, MRPS18C, MRPS2, MSH2, MSRA, MST1, MSTN, MSX2, MT-ATP6, MT1F, MT1HL1, MT2A, MT3, MTCL2, MTG1, MTG2, MTM1, MTMR2, MTMR4, MTO1, MTOR, MTPN, MTUS1, MYB, MYBL1, MYBPC3, MYC, MYCL, MYH3, MYH7, MYO1C, MYO3B, MYO5A, MYO7A, MYOC, MYOM2, NAA11, NAA50, NABP2, NAGLU, NALF2, NAMPT, NAP1L1, NAPEPLD, NAXD, NBAS, NBN, NCBP1, NCF2, NCK2, NCKAP1, NCOA1, NCOR2, NCR3, NDC80, NDEL1, NDRG1, NDUFA1, NDUFA13, NDUFB1, NEBL, NEDD4, NEDD4L, NEFM, NEK7, NET1, NEUROG1, NF1, NF2, NFASC, NFAT5, NFATC1, NFATC2, NFE2L1, NFE2L2, NFKB1, NFKBIA, NFKBIL1, NHERF1, NIBAN2, NIFK, NIPBL, NIPSNAP2, NISCH, NKX2-2, NKX2-5, NKX3-2, NKX6-1, NLGN1, NLGN2, NLRC3, NLRP2B, NLRP3, NLRP6, NLRP7, NME2, NME3, NME4, NMNAT2, NMRK2, NMT2, NMU, NMUR2, NOC2L, NOD1, NODAL, NOG, NOL6, NOP14, NOP53, NOS3, NOTCH1, NOTCH2NLA, NOTCH4, NOX1, NOXO1, NPC2, NPHP3, NPM1, NPPA, NPPC, NPS, NPSR1, NPTN, NQO1, NQO2, NR1H4, NR2F2, NR3C1, NR4A2, NR4A3, NRCAM, NRP2, NT5E, NT5M, NTRK1, NTRK2, NTSR1, NUDT16, NUMB, NUP160, NUP210, NUP37, NUP42, NUP62, NVL, NXNL1, OIP5, OLFM1, OLFM2, OLIG3, ONECUT1, OPA1, OPHN1, OPN1MW2, OPRL1, OPRM1, OR2AP1, OR51E2, OR51L1, OR56A1, OSBPL1A, OSBPL9, OSR1, OSR2, OSTN, OTC, OTX2, OVCA2, OVOL1, OXA1L, OXER1, OXT, P2RX7, P2RY12, P4HA2, P4HB, PAF1, PAFAH1B1, PAK2, PALM, PAM16, PANO1, PARK7, PARN, PARP1, PARP14, PARP6, PARP9, PAWR, PAX2, PAX6, PAXIP1, PBX1, PCK2, PCP2, PCSK4, PCSK9, PDCD10, PDCD4, PDE12, PDE3A, PDE9A, PDGFA, PDGFB, PDGFC, PDGFRA, PDGFRB, PDK1, PDK2, PDK4, PDLIM5, PDPK1, PDPN, PDPR, PDX1, PDZK1, PELI1, PEMT, PER2, PER3, PEX1, PEX26, PFKL, PFKP, PGLYRP2, PGM1, PHB2, PHF23, PHF24, PHF6, PHF8, PHKG2, PHOX2A, PHOX2B, PIAS4, PIBF1, PIGG, PIH1D1, PIK3CB, PIK3CD, PIK3R1, PIK3R4, PIK3R6, PIM2, PINK1, PIP5KL1, PIWIL4, PKD1, PKD1L3, PKD2, PKDREJ, PKP3, PLA2G10, PLA2G1B, PLA2G4A, PLA2G4E, PLA2G4F, PLA2G6, PLCB1, PLCB4, PLCD1, PLCD3, PLCG1, PLCL1, PLD4, PLEKHJ1, PLIN5, PLK1, PLK2, PLK3, PLK4, PLK5, PLN, PLPP1, PLPP4, PLRG1, PLS1, PLTP, PLXNB1, PMAIP1, PML, PMM1, PMPCB, PMS2, PMVK, PNKP, PNP, PNPT1, POFUT3, POLD2, POLE, POLG, POLG2, POLR1B, POLR2B, POLR2C, POLR2E, POLR2G, POLR2K, POLR3A, POLR3C, PON3, POP4, POPDC1, POT1, POU3F2, POU3F3, POU4F1, POU4F2, PPA1, PPARA, PPARD, PPARG, PPARGC1A, PPARGC1B, PPFIA1, PPIB, PPIE, PPM1F, PPP1CA, PPP1R13L, PPP1R15B, PPP1R1C, PPP1R27, PPP1R2B, PPP1R7, PPP3CA, PPP3CB, PPP3R1, PPP6R1, PRAMEF27, PRDX2, PRDX3, PRDX4, PRELID1, PRELID3A, PRF1, PRICKLE1, PRIM2, PRKAA1, PRKAA2, PRKACA, PRKACB, PRKAR2B, PRKCB, PRKCD, PRKCE, PRKCH, PRKCI, PRKCQ, PRKCZ, PRKD1, PRKD2, PRKDC, PRKN, PRLR, PRMT5, PRNP, PRODH, PROK2, PROKR2, PRPF3, PRPF8, PRPS1, PRR4, PRR5, PRSS8, PSAP, PSAT1, PSEN1, PSMA2, PSMA4, PSMA7, PSMA8, PSMB11, PSMC5, PSMD14, PSME3, PTBP3, PTEN, PTGER3, PTGS2, PTH, PTK2, PTK2B, PTPMT1, PTPN11, PTPN2, PTPN6, PTPRC, PTPRO, PTPRR, PTTG1IP, PTTG2, PYDC1, PYHIN1, PYURF, RAB10, RAB11A, RAB11B, RAB1B, RAB23, RAB3B, RAB3GAP1, RAB3IP, RAB43, RAB5A, RAB6C, RAB7B, RAB8A, RABL2B, RAC1, RAC2, RAC3, RACGAP1, RACK1, RAD21, RAD50, RAD51AP1, RAET1L, RAF1, RAG1, RAMP1, RAMP2, RAMP3, RANGRF, RAP1B, RAPGEF2, RAPGEF3, RAPGEF4, RARA, RARRES2, RASA3, RASA4, RASD2, RASGRP1, RASL11A, RB1, RBBP7, RBFOX2, RBFOX3, RBM10, RBM14, RBM24, RBM46, RBM7, RBMXL1, RBPJ, RC3H2, RCAN1, RCSD1, RDH5, REC8, REG3A, REL, RER1, RET, REV3L, RFC3, RFC5, RFTN1, RFTN2, RFWD3, RGCC, RGN, RGS10, RGS14, RGS19, RGS2, RGS4, RHOA, RHOD, RHOG, RHOT1, RIF1, RIOK2, RIOK3, RIOX1, RIPK3, RIPOR2, RIPPLY2, RMI2, RNASEH1, RNF103, RNF125, RNF139, RNF157, RNF168, RNF169, RNF185, RNF186, RNF19B, RNF212, RNF38, RNF4, RNF41, RNF6, RNPS1, ROBO1, ROCK2, ROMO1, ROR2, RORA, RPA3, RPL23A, RPL36, RPL39, RPL8, RPP40, RPS13, RPS14, RPS27A, RRAGA, RRAGB, RRAGD, RRM2, RSF1, RUFY3, RUNX2, RUNX3, RUVBL2, RWDD3, RXRA, RYR2, SAA1, SAMD4B, SARDH, SASH3, SAV1, SCARA3, SCGB2A1, SCN10A, SCN1A, SCN1B, SCN3B, SCN4A, SCN4B, SCN9A, SCO1, SCO2, SCP2, SCRIB, SCUBE3, SCX, SDK1, SDK2, SEC13, SEC23IP, SEC24B, SEC24D, SEC31A, SELENOK, SELENOS, SEMA3A, SEMA3C, SEMA3G, SEMA4A, SEMA4D, SEMA4F, SEMA4G, SEMA6B, SEMA6C, SEMG1, SENP1, SERINC3, SERP1, SERPINA3, SERPINB9, SERPINE1, SERPINE2, SERPINF1, SERPINF2, SETMAR, SETX, SF3A1, SFN, SFR1, SFRP1, SFRP2, SGCA, SGK2, SGMS2, SH2B2, SH3PXD2B, SH3RF2, SHANK3, SHH, SHLD2, SHLD3, SHMT2, SHOX2, SIGLEC11, SIGLEC15, SIGLEC16, SIRPA, SIRT1, SIRT2, SIRT4, SIX1, SIX4, SLA, SLC12A4, SLC15A4, SLC17A3, SLC17A7, SLC18A2, SLC19A1, SLC1A2, SLC22A1, SLC22A17, SLC24A4, SLC25A14, SLC25A30, SLC25A34, SLC26A2, SLC27A1, SLC27A3, SLC2A5, SLC30A8, SLC34A2, SLC35B1, SLC35C1, SLC37A2, SLC37A4, SLC38A8, SLC39A10, SLC39A3, SLC39A5, SLC39A6, SLC39A7, SLC40A1, SLC46A1, SLC46A2, SLC4A5, SLC52A3, SLC5A7, SLC6A1, SLC6A3, SLC6A5, SLC7A10, SLC8A1, SLC9A6, SLC9B1, SLIT2, SLIT3, SLITRK1, SLITRK2, SMAD3, SMAD4, SMAD6, SMARCA4, SMARCB1, SMARCC1, SMARCD3, SMC1B, SMC2, SMC3, SMC6, SMG6, SMO, SMR3B, SMYD3, SNAI2, SNCA, SNRPE, SNTA1, SNW1, SNX10, SNX16, SNX33, SNX5, SOCS3, SOCS4, SOCS7, SORBS3, SORL1, SORT1, SOS1, SOSTDC1, SOX11, SOX15, SOX17, SOX6, SOX8, SOX9, SP3, SPA17, SPAAR, SPAST, SPDL1, SPINK5, SPINT2, SPO11, SPPL3, SPRED2, SPRY1, SPRY2, SPRY3, SPTLC1, SRC, SREK1, SRF, SRI, SRSF5, SS18L1, SSH1, SSH3, SSTR3, SSTR4, SSU72, ST18, ST3GAL6, ST8SIA3, STAC, STAG1, STAG3, STAM2, STAP1, STARD3, STAT1, STAT3, STAT5B, STEAP1, STK26, STK39, STK4, STMN1, STMN2, STOM, STOML2, STRADB, STRAP, STRC, STUB1, STX1B, STXBP1, SULF1, SUN1, SVIP, SWAP70, SYF2, SYK, SYNE3, SYNGR1, SYT1, SYT11, SYT17, SYT2, SYT4, SYT6, SYT7, SYT9, SZT2, TAB1, TAC1, TACR2, TACR3, TADA3, TAF1D, TAF1L, TAF9, TAL1, TAOK2, TARS3, TBC1D16, TBK1, TBP, TBR1, TBX2, TBX3, TBX6, TCAF2, TCF21, TDG, TEK, TENM1, TENM2, TESK2, TET3, TF, TFAP2A, TFAP4, TFPI, TG, TGFB1, TGFB1I1, TGFBR1, TGFBR2, TGFBR3, TGM1, TH, THAP9, THBD, THBS1, THEM4, THRA, TICAM1, TIFAB, TIGAR, TIMM10, TIMM17B, TIMM44, TIPIN, TLE5, TLR2, TLR4, TLR6, TLR8, TLX3, TM9SF4, TMBIM6, TMCO1, TMED1, TMED2, TMED6, TMEM120B, TMEM131L, TMEM259, TMEM38B, TMEM50B, TMIGD2, TMOD1, TNF, TNFAIP3, TNFRSF11A, TNFRSF1B, TNFRSF21, TNFRSF4, TNFSF11, TNFSF13, TNIK, TNIP1, TNKS, TNKS2, TNNI2, TNR, TNXB, TOMM22, TOPBP1, TOPORS, TOR1B, TP53, TP63, TP73, TPCN2, TPI1, TPK1, TPP1, TPX2, TRABD2A, TRAF2, TRAF6, TRAFD1, TRAIP, TRAP1, TRDN, TREM2, TREX1, TRIAP1, TRIB1, TRIM11, TRIM16, TRIM28, TRIM32, TRIM36, TRIM37, TRIM38, TRIM44, TRIM58, TRIM6, TRIM9, TRIOBP, TRIP12, TRNT1, TRPM4, TRPV1, TRPV2, TRPV3, TRPV4, TRRAP, TSC1, TSG101, TSPAN1, TTBK1, TTK, TTPA, TUB, TUBB2B, TUBB4A, TUBB4B, TUBGCP5, TUSC2, TWF1, TWIST1, TWSG1, TXNDC12, TYROBP, TYRP1, U2AF2, UBAC2, UBE2B, UBE2D3, UBE2G2, UBE2H, UBE2J2, UBE2L3, UBE2Q1, UBE2T, UBQLN1, UBXN2B, UCN, UGDH, ULK2, UNC119, UNC13B, UNC13D, UNC5B, UPP2, UQCRQ, UROD, USP17L15, USP19, USP39, USP7, UTS2, VAMP7, VASH1, VAV3, VAX1, VDR, VEGFA, VILL, VIRMA, VIT, VMA12, VNN1, VPS13C, VPS16, VPS28, VPS35, VPS37A, VPS37C, VPS41, VPS45, VPS4A, VPS4B, VPS53, VPS8, VPS9D1, VRK1, VTCN1, WAPL, WARS1, WBP2, WDR5B, WDR81, WEE2, WFIKKN1, WFIKKN2, WHAMM, WIF1, WIPF2, WNT1, WNT10B, WNT2, WNT3, WNT3A, WNT4, WNT5A, WNT7B, WNT8A, WRNIP1, WT1, XBP1, XCL1, XCL2, XPNPEP1, XPO5, XPOT, XRCC2, XRCC5, XYLB, XYLT1, YAP1, YBX3, YTHDC2, YTHDF2, YTHDF3, YWHAE, YWHAG, YWHAQ, ZBTB38, ZBTB48, ZBTB7B, ZBTB7C, ZC3H12A, ZC3H3, ZDHHC22, ZEB1, ZEB2, ZFP42, ZFYVE28, ZHX2, ZMPSTE24, ZNF274, ZNF335, ZNF365, ZNF675, ZNF703, ZNF830, ZNRD2, ZPBP2, ZSWIM7
Column: bt-30-1-98-supple2.xlsx-GO_BP-POLR2H

Paper: PMC8724844 (part 12 of 138)
